Paper: PMC4824148
Source: Rummagene, which extracts columns of genes from supplementary tables. Genes are given as human symbols even where the study used another organism, and not in the table's order.

Column: supp_evw040_DeValles_SupplementaryMaterial.docx-1-Gene
Caption: Supplementary Data
Genes (17): GPR142 LARP1B PYDC2 DNASE2B ALOX15B ATN1 SEC31B SLC25A35 CSN1S1 APOL5 BCL2L12 CFHR5 ZNF442 GALNTL5 PKHD1L1 OR1L1 LCLAT1
